Paper: PMC4600658
Gene lists read by software from the paper's tables and supplementary files (Rummagene). Names were converted to human gene symbols, whatever the organism studied; row order is not kept.

Column: v1.xml-Table_1-Unnamed_0
Genes (21): ADGRG1, ALB, APOA1, CCNB1, CDK1, CYP1A1, CYP2B6, CYP3A4, DMBT1, EPO, GCK, GPX2, GSTA5, IGF1, IGFBP1, MAFB, MAGEA9, NLGN4X, NXF3, SERPINB2, TRIML2
